Paper: PMC12537605
Source: Rummagene, which extracts columns of genes from supplementary tables. Genes are given as human symbols even where the study used another organism, and not in the table's order.

Column: 10565_2025_Article_10094.nxml-Table_1-Genes
Genes (12): DTX1, CBL, NEDD4L, NEDD4, TRIM33, ASB2, PJA2, GAPDH, MARCHF5, MARCHF9, ETV4, SYVN1

Column: 10565_2025_Article_10094.nxml-Table_2-Name
Genes (16): CBL, OPA1, FIS1, ETV4, SQSTM1, MARCHF5, ASB2, NEDD4L, SYVN1, PJA2, GAPDH, DTX1, MFF, NEDD4, MARCHF9, TRIM33
